Paper: PMC5793162
Gene lists read by software from the paper's tables and supplementary files (Rummagene). Names were converted to human gene symbols, whatever the organism studied; row order is not kept.

Column: genes-09-00009-s001.docx-0-Gene
Caption: Click here for additional data file
Genes (12): BCL2L1, CASP8, CASP9, CD44, FN1, KLF6, NUMB, PKM, PRRT2, RAC1, SLC39A14, VEGFA
